Source: Rummagene, which extracts columns of genes from supplementary tables. Genes are given as human symbols even where the study used another organism, and not in the table's order.

Genes (2179): CDK19 ZNF711 GPR39 ZNF813 ZNF700 EBI3 ZNF142 ZNF135 CEBPG NR6A1 P2RY2 ZNF354C OR52J3 SRPK3 H1-2 NPY5R CDKN2C ERCC6 ZFP90 CCR2 PTPRN2 KLHL2 RALGAPA2 ZNF773 CDH20 OR51L1 HTR1A GPR149 RASAL2 BMPR2 ZNF607 BIRC6 GZF1 CAD GTPBP2 ZNF197 BRS3 CCNY UEVLD NSD3 HCK ZNF574 UBE2C ZNF597 DDIT3 GPR148 CABLES2 OR5V1 GLI4 TEC ZNF235 UBE2D2 ZAP70 KSR1 NRBP1 ZNF133 MET HTR2B ARID3B CCKBR NR4A3 OR10V1 PAN2 ZNF668 ZIM2 CABLES1 ZNF19 GNAS RNGTT ZNF585B OR1D2 RASL11A PTGIR MAP3K2 GPR15 ZNF32 CDKN2B EEFSEC WIZ OR4N4 GPR101 ZNF676 ZNF335 OR6N2 MC4R OR11L1 SGK1 DSTYK OR2W1 ZNF644 PTP4A1 MAPK10 ACKR2 EPHA5 PLAGL1 FRMD3 OR2AT4 CTNND1 ZNF527 IL11RA TPCN1 UCHL3 ZNF256 ZNF793 PTGER4 ZNF679 DHX57 H1-10 IL7R CRLF1 OR52H1 CSF1R GPR161 ZKSCAN2 RASA1 OR1G1 DYRK4 GPR37 OXER1 ERN2 DUSP1 OR56B4 ZNF709 OR52M1 OR2T6 USP38 RPS6KA4 KLHL22 RXFP1 OR4C11 NCOR1 OR51F2 OR2A25 ZNF761 CHD4 ZNF48 KBTBD3 EPHB6 KLHL6 OR5M11 CACNA1I ZNF24 CCNJL MAS1 ZNF2 USP13 ERCC6L2 ZFP42 SBK3 KLHL13 OR5K2 OR1L8 HRH3 EPHB3 ZNF211 DDX11 OR1J2 PRKG2 MAP3K13 SMYD2 OR51Q1 PTPN18 ZNF549 SMYD5 CILK1 TUFM OR4C6 CDH15 KMT2B RPS6KA5 OR10S1 GMPS ZNF571 KDM5C NKIRAS2 CDK13 DAB2IP OR10G3 KLHL12 DLG5 PRDM4 MAPK8 KMT2C CLK3 CASP4 ACVR1C OR6P1 OR4A16 CDC14B AFM EFL1 CDC42BPA IVNS1ABP KMT5A CDKN2A AAK1 ZNF561 RIPK4 OR8U1 TP53 ZNF658 IL23R ZNF674 ATM OR10D3 OR4D11 STK32B AVPR1B OR13H1 UBE2F HRH1 PTPRZ1 AVPR2 OR2T35 BLK BTK PAK5 PRKCG ZNF662 ZNF283 EIF4A1 RPS6KB2 OR2A14 NTSR1 ZNF746 CASP2 ZNF25 ZNF688 ZFX NR1H4 OR4A15 IL6ST OR56A4 TTK ZNF443 GNAT3 PTGDR USP17L13 OR5M10 GNAL GFM2 ZNF660 CAMTA1 ZNF302 EDNRA OR1J4 CDH6 TDRD9 WNK4 OR7C1 OR51M1 MC5R GRK2 OR51S1 TBK1 CXCR4 ZNF391 OR5P3 DHX33 OR7E24 CARD6 OR4X2 ZNF618 CDH12 ZNF292 GPR132 SETDB1 ZNF75A OR4D5 ZNF649 ZNF502 RXRA HLTF CREB1 NR4A1 OR2F2 CDH7 GPR68 PRDM9 OR51E2 CHD6 CDK18 MCHR2 NBEAL1 DYRK1B OR9G1 ESR2 OR52K2 TNS3 GPR160 NSD2 OR6C2 NR0B2 DCAF8L1 ZNF281 CDC14A ZNF669 PLK1 USP3 NPBWR2 DUSP16 MAP3K15 ZNF510 KLHL3 KRAS PTPRO ZNF653 PTPN9 ZNF263 PRKCQ OR7A10 ERN1 OR2J3 P2RY12 NR3C1 ZNF717 CDH1 OR51B6 OR13C5 OR51F1 RAP2B STK32C MRGPRX4 CNR1 OR1C1 CRLF2 ZNF28 GPR22 OR4X1 DUSP4 SMG1 TESK2 OR52A5 GNA11 GSK3B RASAL1 IL5RA PTPRC CHRM4 OR5AS1 ZNF790 CLK1 KLHL8 KLHL18 ZNF17 ZNF8 SLK OR6N1 TIE1 EZH1 SETMAR DUSP3 HNRNPAB MAP2K7 ESR1 ZNF583 LTB4R S1PR2 OR3A3 EPHB2 OR13F1 OR11G2 ZNF320 TSHR ZNF215 TAAR2 ROCK2 OR1A1 PRKACG ZNF136 ZNF589 ZSCAN16 WNK3 GNA15 SSH3 HTR1D OR5H15 ZNF652 FARP1 BRAF RRAS2 MAP3K7 OR5AP2 ZNF737 IL6R KLF7 OR4D6 ZFP82 ZNF595 AKT2 DHX8 SRCAP FOSB GRPR KLHL27 OR4N5 OR2A2 SYK ARID5A GPR139 NLK OR10J1 NMUR1 STK25 ZNF532 OR2T1 ZNF511 SBF2 ZNF568 OR5A1 OR7A5 USP15 OR10K2 BMPR1A EZR SMYD1 ZNF317 ZNF451 GNAZ OR10R2 AXIN2 EPHA2 CLK4 TACR1 ZNF35 USP7 TGFBR1 PTPRH HNF4A OR6C70 AKTIP ZNF615 ZNF37A ZNF41 MAP3K4 ZNF835 OR10Q1 PIK3R4 ZNF7 KLF6 SGK2 G6PC2 LMTK1 LRP10 HELLS ARID3C XPO1 ZNF726 ZNF83 PKP2 UBE2QL1 ZSCAN22 ZNF506 HNRNPA2B1 ZNF440 ZNF470 JAK1 OR6A2 GPR34 OR2T33 ADRA1D AXIN1 MC1R STK39 UBE2U SSTR4 ZRANB3 CDKL3 ZNF778 ZNF99 OR51D1 UBE2S ZNF12 ZNF66 OR4A47 AURKA OR8D1 USP31 ZFP28 RBL2 GPR83 ZNF333 ATR OR5D14 PTPRF OR2AE1 HTR1E DDX49 GPR176 CDC42BPB PPARA PTK7 OR5J2 PTPDC1 CREB5 PDIK1L JUNB BDKRB2 PRKX ZNF766 OR5T3 P2RY4 PRLHR GPR50 DUSP2 ZNF484 ZNF823 ZNF716 ZNF398 ZNF792 OR2J2 STK35 OPRM1 RGPD1 NPY2R DUSP6 ASH1L RGR CDK3 ZNF57 PRDM11 EPHA1 STRADA CACNA1B PTK6 PTP4A3 KDR ZBTB43 SMARCA2 STK36 ZNF543 OR9G4 ZNF221 TEK MTMR2 DRD3 MAST1 XPO5 DHX29 ZNF521 OR2D2 FAT4 KMT5C OR4D2 PTGER1 OR6C68 OR8A1 ZNF710 HTR5A CARD16 FEZF1 PTPN23 CCNE1 TYK2 OR51G1 DDX17 MAP4K3 ZNF444 ZBTB22 RANBP3 GPR35 ZNF223 OR1E1 NR2C2 OR51A2 ZNF239 CCNL2 OR4D9 OR8I2 ZNF362 SSH1 PTPRR SRC TYRO3 LRP8 ZNF786 ZFY ZNF546 CREB3 EPHA10 OR2T34 PGR ZNF582 ZNF730 ZKSCAN7 ZNF273 CYSLTR2 EPHA7 KLHL20 ZNF665 EPHA6 OR2J1 DCAF8 PIK3CA TLK2 OR5K1 TBL1Y ZNF134 OR13G1 SUV39H1 IL9R RYK CREM OR52K1 OR4K17 CARD8 OR7D4 ZNF512B OR2Z1 ZFP14 ZNF821 ZNF442 OR4D10 HNRNPM OR2L8 CCNYL1 CCND2 CREB3L2 PRKDC OR4L1 TP73 MRGPRX2 USPL1 LDLRAD1 ZNF77 OR2AG1 OR6V1 ALB NKIRAS1 DDX55 ZNF736 HNRNPCL1 ZNF85 CDK11A OR2M5 EPHA4 NR3C2 OR4M2 MTMR12 ZNF485 OR5B17 CHD9 MAST4 CDH4 PRKCH MAP3K19 PTPRS MAPK14 FGFR1 OR4F15 OR5H6 SETD1A CARD18 ZNF14 ZNF540 CHD5 ZNF214 RET ADRA2B ZNF579 ZNF230 ZNF436 USP26 OR4C13 PROKR1 OR5H2 KMT2D OR6C75 ADRB2 TBL1X PIK3CB HTR6 ABL1 OR10AG1 NR2C1 RIT1 ZNF483 ZNF74 ABL2 EPB41L4A DUSP23 OR5W2 PAK3 TSC1 RPS6KC1 PRDM14 OR4K14 ZFHX4 MTMR6 OR2D3 ZNF248 STK16 SGK3 OR6T1 ZNF112 MAP4K1 GRK3 PTPRQ ZNF785 TRRAP PI4K2B OR2A4 SMARCA4 DHX15 ZNF808 ZFP30 DDX50 XPO6 TXK MAP4K4 FLT3 ZNF264 IL2RG ZNF479 RIT2 APOB OR52B4 PRP4K ZBTB16 AFP GPR141 GPR45 AR RASL11B NCOR2 ZNF775 ZFP37 OSMR ZNF770 OR5B2 OR2K2 PEG3 SSTR3 DDX19B MAP2K6 LPAR4 DDX53 KSR2 DDX41 KLHL35 CCR1 ZNF566 ZNF705A XPO7 CDH22 USP2 ZNF554 GNAI3 KLHL41 CCR8 DDX39B PTPN12 OXGR1 GHR ZNF629 H1-5 OR5M3 MOS IDH3G DCHS1 KLHL15 ZNF285 OR4K5 USP44 HNRNPDL ZNF513 KMT5B ZSCAN18 OR5I1 PTPN21 ZNF438 DDX23 LRP1B ZNF324B USP37 ZNF169 NFE2 OR4S2 OR14I1 ZNF677 CEBPB KLHL21 OR5C1 DDX6 ZNF287 INSRR IL12RB1 ATF2 USP22 NR2E1 ZNF253 OR10H4 STK24 TAF15 OR51I2 OR51V1 GSPT1 OR10K1 UBE2L3 ZNF646 AXL MAPK1 PDGFRB PTPN7 OR8D2 YTHDC2 ZNF768 TET2 OR4C46 IRAK4 UFC1 OR52E2 ZNF467 LEPR LPAR6 GPR153 ZNF182 CDK9 ZNF257 ADRA2A ZNF174 OR9I1 RARG MZF1 STYK1 OR13D1 OR10H3 ZNF707 PTPN22 UBE2D3 LMTK2 CCNB1 ZBTB49 NLRC4 DHX32 ZNF655 ZNF367 OR51T1 ENC1 MRGPRF OR1A2 ZNF418 CASP1 PTPRJ USP6 PTPN2 USP16 OR10J5 TRDMT1 PPARD ANKK1 UCHL1 TNNI3K OR8H1 MAP4K5 OR2L13 OR9Q1 HRH4 EPOR OR1S2 EPB41L4B ZNF343 KEAP1 EIF4A3 KLF4 DHX30 NBEAL2 OPRK1 ZNF157 CTNNB1 ZNF414 GPR18 ACVR2B XPOT CHD3 USP32 ZNF837 OR4C12 NMUR2 OR4N2 PRLR TNIK GNAT1 ZNF701 RARB ZNF559 ZNF530 DDX27 IKBKB ROR1 EIF2AK2 MAFA OR10A7 ZNF93 ESRRA QRFPR CACNA1A MAP3K12 DUSP5 MAPK7 ZNF225 ZNF671 OR3A1 EFTUD2 SETD2 OR2L5 ZNF296 DNMT3A HBS1L PTPRB ROR2 ZNF654 XPC STK31 TNS2 ZNF341 ZNF613 OR6Y1 ZNF536 PIK3CG OR1N2 CSNK2A1 OR8K1 ACVRL1 GPR162 USP5 ZNF563 NFE2L3 ZNF584 SBK2 HNRNPF WDTC1 ZNF10 OR2C1 ZSCAN30 MTMR4 OR6B3 ZNF480 DYRK2 KLHL23 CACNA1D ZNF107 PKMYT1 CCNA1 ARVCF PKP1 ATF5 CEBPE MTNR1B KLHL14 TESK1 ZNF396 GRK6 RPS6KL1 UBE2G2 SUCNR1 ADORA2B VN1R2 ZNF576 OR2T3 CXCR3 FLT4 RALGAPA1 ZNF304 MAPK9 DDX39A OR4A5 ZNF577 MTM1 KLHL10 ZNF394 KLHL9 USP49 GSPT2 LYN MAP2K4 OR9Q2 HNRNPA1 GRK5 ESRRG FEZF2 MAPK4 NPFFR1 ZNF782 ZNF777 OR2M2 RPS6KA6 ZNF461 F2R OR6C76 OR5B21 OR4Q3 P2RY6 CDH11 LZTR1 POT1 NUP133 ARID1B OR10C1 PAK1 NPY4R UBE2E1 SETD7 TNK1 USP10 NF2 CACNA1E CACNA1G OR10G7 IRAK1 VN1R1 CNTFR OR4B1 ZNF800 OR6M1 ZNF175 DNMT1 GC CDH24 ZNF627 USP50 FAT3 SETD1B ZNF547 CDH2 HNRNPH1 OR4P4 ZNF354B EIF2AK3 ADORA3 EPHA8 OR6C1 TET3 ZNF585A CBFA2T2 USP17L2 DUSP11 ZNF234 OR5D18 ATF7 ZNF516 OR7G3 ZKSCAN8 GPR63 C5AR2 ZNF18 OXSR1 CHRM5 ZNF250 HRH2 ZNF565 TAAR6 OR52B6 NRL PTGDR2 UBE2I CX3CR1 STKLD1 CCR9 PAK2 APLNR TAOK3 ERBB3 DYRK3 MAST3 ZNF416 USP9Y OR8B8 OR2H2 ZNF827 MTMR9 OR2AK2 ZNF114 GPR75 GPR4 TERT ZNF519 DUSP19 OR8K3 UBE2E2 PKN1 OR2H1 MAP3K20 SSH2 OR2T10 BRD7 CSF3R OR52R1 DMPK ZNF213 USP34 CDH17 KBTBD8 EPHB4 ZNF614 OR11A1 DDX28 USP29 DDX20 KLHL36 ADRB1 PRKACA USP51 SMARCAD1 CACNA1F CCNC LDLRAD3 CDH5 OR11H4 ZNF845 CCR10 ZNF557 ADRB3 HIPK3 PTPRG OR4F6 UBE2N OR51A4 OR10H2 MEN1 ZNF165 CBFA2T3 FAT2 ZNF681 ZNF224 DNMT3B OR6B1 RERG PTEN ZNF667 MAP3K10 BRIP1 MAP3K11 CACNA1S ZNF551 GNAI1 NR2F2 FER FGFR2 SMARCAL1 ZBTB47 NRK MTMR11 P2RY1 DDR1 GNA14 CXCR6 USP24 KDM5A OR2T8 ZNF23 MC2R GPR17 STK10 OR5B3 CLTC OR5T1 ZNF514 PTPN3 OR8D4 IDH1 MAP2K5 ZBTB48 OR2Y1 MC3R ZNF841 GALR1 ZNF573 GPR61 ZFP69B FPR1 DUSP18 PKN2 MTNR1A ZNF92 INSR FGFR3 CACNA1H USP42 CDH19 OR8G5 LMTK3 ZNF30 GPR142 DDX46 SMYD4 ADNP2 EHMT2 ZNF117 PI4KB PKN3 NSMCE2 ZNF639 LIFR ZNF776 NOD2 ZBTB24 HNRNPL SUV39H2 MAP3K6 ATRX ZNF600 ZFP64 PTPRN OR5P2 ZNF70 OR5D13 TET1 LRP12 USP9X OR1J1 OR6F1 ZNF594 DDX18 OR1L3 ZNF648 MYNN SMYD3 ZNF816 EGFR LRP3 NLRP1 OR1L4 SSTR1 ZNF266 OR14J1 CDKL4 CARD10 RASA2 ZNF488 CDK1 NFE2L2 PTP4A2 OR6K6 ZNF282 KLHL24 OR51I1 LPAR2 LIMK1 CSK UTS2R LRP2 MYO3B TFG ZNF528 PAK6 CHD8 OR2B11 ZNF430 HIPK2 VN1R4 OR4C15 DDX31 PTGFR CRADD OR2A12 ZNF599 UBE2J2 EIF2S3 DDX43 ZKSCAN1 OR6X1 ACKR3 GPR82 ZNF384 OR52B2 PRDM6 ZNF319 ZNF496 ZSCAN21 CYSLTR1 ZNF687 RAD54B ZFP2 NBEA RBAK ZNF180 GPR135 ZNF236 ZNF160 EP400 OR12D2 OR6K3 CARD14 FYN ZFP92 CDH18 KBTBD4 EPB41 ZNF34 USP35 ZNF141 MAP3K14 RDX GNRHR MAST2 ZNF382 ZNF567 MST1R OR5K4 PLAG1 STK3 PI4KA HCRTR2 MTOR ZNF425 CDK4 DDX24 ATF3 DDR2 EEF1A1 KLHL28 OR6C6 OR2M7 GAN GPR3 ZNF445 APC PKP3 HIC1 MRGPRX3 RPS6KA1 OR1Q1 NFE2L1 P2RY14 OR5M1 OR8J3 ZNF138 GPR151 ZNF534 BACH2 BCL10 BUB1 FFAR1 DDX4 ZNF148 KBTBD7 OR10A4 OR2T4 CCR3 OR52E6 PIK3CD OR52E4 HTR7 TBL1XR1 DDX54 FUS OR1I1 EEF2 CCR6 ZNF3 ZNF492 RORB UBE2G1 USP54 HNRNPD ZNF570 OR8G1 OR6C74 GAK CCNT1 EIF2AK1 MAS1L KLF3 IL12RB2 ERCC6L PRDM10 USP47 ZNF683 PRKCB USP28 TNS4 MRGPRE CDKL1 FOS JARID2 ZNF878 PTPN14 ZNF140 DDX1 CREBZF GRK4 OR52N5 ZNF548 RXRG ZNF468 IKBKE ZNF587 H1-6 OR13C8 OR10AD1 OR11H1 ZNF232 PINK1 ZNF569 HTR2C TP63 HNRNPH3 ZNF708 OR52L1 USP4 OXTR UBE2O ZNF254 ZKSCAN5 ZNF354A LRP4 USP45 BRD9 PATZ1 BACH1 ZNF518A GPR146 MAP3K5 OR2B3 PRDM13 ZNF184 HCAR3 CCNA2 EIF2AK4 ZNF550 ACKR5 CHRM2 OVOL2 CDC7 IRAK3 PLK2 CCR7 CHD1L OR13C9 HIC2 OR51B4 ZNF544 CLTCL1 MERTK OR14A16 UBE2K CDH26 HCRTR1 OR6S1 JAK2 JUP ZFP91 SETD6 STRADB EWSR1 GPR78 OR12D3 MAPK15 OR2AJ1 ZNF300 OR2G2 RASA3 CHRM1 ZNF69 GPR65 CAMKK1 OR10T2 OR2AP1 GPR12 NR5A2 ZBTB18 XBP1 RPS6KA2 OR13C3 ZSCAN29 RPL22L1 ZNF358 KLF1 INO80 DCAF5 OR5AU1 PPARG LPAR5 ZNF227 ZNF81 ZNF501 DUSP15 UBE2R2 DBP CHRM3 ZNF879 ULK1 DDX5 RXFP2 OR10G2 PRKCZ CXCR1 PTPN6 OR8B4 HNRNPK ZNF260 OR10H1 PROKR2 ZBTB14 OR52N1 ZKSCAN3 OR14A2 DHX40 GPR26 IL21R AGTR1 KLHL40 CNR2 NR2F1 BMPR1B ZNF423 ZNF90 ZNF43 SETD3 EIF4A2 PYCARD STYXL2 HIPK4 CTNND2 OR10A3 RIPK1 ARAF KBTBD12 TNK2 GNA13 CDHR2 OR4C5 CDKN1C KLF5 GPR173 DHX36 ZNF251 LATS2 DHX16 GPR52 NPBWR1 RARA ZNF439 GNA12 OR5M9 LRP11 ZNF284 RLF ZNF844 OR2G3 OR5M8 ZNF490 NRBP2 ZFP62 ZNF512 CACNA1C CDK8 OPRD1 ZNF75D RREB1 STK4 MSN LRRK2 APAF1 NR1I3 PTPRD ZNF229 ZBTB35 OR51A7 ZNF836 CDK7 LHCGR ERBB4 PTPMT1 CXCR5 OR5H1 GALR3 ZNF625 HNF4G OR52E8 OR2M4 ZBTB17 HCAR1 H1-0 ARID4B HNRNPR NMBR CCNH ZNF441 OR8H3 GPR32 USP39 ZNF177 THRB PKP4 OR14C36 GPR85 OR6K2 AKT3 ACVR1B AVPR1A PDGFRA OR2C3 USP33 CASP5 ZFP1 HNF1B DUSP8 CDH9 FES EP300 RIPK2 KLHL38 ACVR2A UBE2T USP53 CDH10 LTK ATF6B S1PR3 MCHR1 LRRK1 LGR4 ZNF749 KMT2A LDLR ATF6 IL31RA ZBTB40 ZNF805 NPSR1 ZNF417 NR1D2 PRDM8 ARID5B FGR OR2T27 IGF1R ZNF267 NR1H3 ZNF592 LRP6 P2RY10 TAAR1 OR52D1 TSC2 SHPRH EIF2S3B OR4K1 FRMD5 ZNF692 RORC H1-4 GPR27 ARID3A ZNF205 ZNF774 CHD7 TACR2 P2RY13 OR2F1 OR2L2 MAP3K21 DYRK1A ZNF20 ZNF721 ZNF331 ZFP41 OR2W3 H1-3 OR4K13 ALK MTMR10 ADRA1A GPR119 TAAR5 ZNF630 OR5B12 KLHL30 CYLD EDNRB CCNG1 DCAF6 PRKCI DHX38 HNRNPC AMHR2 SSTR5 PBK NTRK2 UBE2V2 TGFBR2 OR4C3 ZNF680 ZNF619 UBE2A USP8 FSHR ARID2 LATS1 PRKCA EPB41L3 PRDM15 LIMK2 UBE2M IL2RB CCR5 G6PC3 GRK7 USP1 OR11H12 OR4E2 LRP5 GNAI2 CARD11 ZNF518B ZNF552 WEE2 CHD1 OR5L2 CREBBP GPR84 TLK1 OR5F1 USP48 ZNF605 USP20 KLHL25 ADORA2A ZNF507 PTK2B MAP3K1 LCK ZFP57 ERBB2 HIPK1 BATF2 ATF4 OR56B1 DUSP14 KLHL32 FOSL2 PIK3C2B OR51G2 ZNF329 CSF2RB OR7G2 CCR4 ZNF713 NR1I2 ZNF500 GPR174 ZNF275 PIK3C2G ZNF431 CCIN XPO4 ZNF33B ACKR1 IDH2 ZNF195 ZNF572 C3AR1 MAP4K2 OPN4 OR2M3 NR1H2 OR10G8 ZSCAN25 STYXL1 EPHA3 HNRNPA3 CDC42BPG RIPK3 ZNF397 GPR21 ULK2 NR4A2 ZBTB39 FPR3 IL4R ZNF558 MINK1 MTMR3 CDKN3 ZNF789 ZNF432 RUNX1T1 USP17L10 OR2T29 ZNF91 DRD5 ZNF16 SRMS DDX59 TRHR ZNF337 PTPRU ZNF345 F2RL2 ZNF383 ZNF324 LGR5 UBE2Q1 ITK HTR1B GUF1 JUND OR6C65 CDK15 OR8J1 NRAS OR14K1 UBE2Q2 CDH13 PTPN5 ZNF76 OPN5 UBE2Z OR9A4 GNAT2 ZNF154 MTMR1 PRDM5 ZNF611 TACR3 HTR1F STK32A ZNF433 DDX3Y OR52I1 ACVR1 BMP2K ZNF560 ZNF791 CDKN1B CREB3L1 CDK16 OR2L3 OR56A3 DHX9 ZNF124 ZNF596 ZNF780A PRKACB PRDM1 TAOK2 HNRNPU DUSP29 MRGPRX1 GPR31 UBE2D4 ZNF526 ZNF616 NSD1 H1-8 VEZF1 MAK OR7C2 S1PR5 IL27RA ZNF460 ZNF71 HCAR2 CPS1 ZNF682 NOD1 ZNF212 ROS1 PTPRE ZSCAN12 ZNF311 RASAL3 IDH3B BMX GPR152 CCNT2 GFM1 OR6C4 NR5A1 OR10A6 ZNF684 NUP50 PTGER2 FFAR4 PTPN1 PIK3C2A ZNF181 RAD54L2 SMARCA1 ZNF696 ZNF322 ZNF556 ZNF189 RBL1 CHUK ZNF274 ROCK1 H1-1 CDKN1A SBF1 TNS1 HNRNPUL2 PRKG1 ZNF22 PAK4 RB1 CREB3L4 OR1S1 CCKAR KDM5B OR51B2 ZNF606 CDH3 OR4M1 OR1M1 KLHL7 PLK3 OR2A5 DRD2 ZNF419 ZNF763 BIRC2 OR9K2 MAP2K3 PTPN4 RXFP3 SETD9 OR5AR1 WNK1 HNRNPLL FRK IDH3A KBTBD2 BUB1B YES1 ZNF454 ZNF587B GPER1 GPR87 ZNF787 KMT2E DDX47 WEE1 NPY1R FLT1 NTSR2 ZBTB45 GPBAR1 USP30 ZNF347 MTIF2 OR1K1 DHX37 KBTBD6 MAP2K2 STK38L CCNF BATF MASTL USP43 ZNF875 RALA CDC34 OR7D2 EPB41L2 MAP2K1 ZNF101 GNAQ EPB41L1 BTAF1 FPR2 USP36 PTPRA OR1L1 ZNF219 RGPD4 OR9A2 ZNF286A DDX42 CCND1 RORA OR8K5 PRDM2 ZNF678 MAP3K3 NR0B1 KLHL17 NTRK3 ZNF33A ZNF610 KLHL34 DRD4 DDX10 NF1 MAP3K9 CCNE2 EHMT1 OR2T12 PTPRM GPR20 FAT1 CDH8 OR5AN1 DDX3X RXRB ZNF578 ZKSCAN4 CDK12 ZNF473 LPAR1 SYNGAP1 KLHL26 ZNF799 USP19 CLK2 ZBTB32 ULK3 TAOK1 MTMR14 CCNO ARID1A ZNF222 EPHB1 OR52W1 PTGER3 CAMTA2 KIT SMARCA5 WNK2 EZH2 DRD1 HNRNPUL1 ZNF208 IL13RA1 ZNF155 OR5AC2 OR5T2 PTPN13 CXCR2 OR52N4 ZNF729 DHX35 OR4F17 ESRRB ZNF829 RANBP17 RPL22 ZNF469 F2RL1 STK26 GPR19 OR10A5 RHO DUSP22 OR5H14 OR4K2 H1-7 FANCM OR11H6 KLHL33 CDK14 CCNL1 LGR6 HLF ZNF697 ZNF624 PTK2 STK38 OR8H2 IL13RA2 ARID4A UBE2J1 ADRA1B NTRK1 TBXA2R OR5L1 OPRL1 GTPBP1 ZNF850 ZNF132 TPCN2 CDKL2 RANBP3L GPR25 DDX21 OR2AG2 CCNB3 OR6B2 DDX51 OR10A2 OR5D16 MAPK6 OR10G4 GPR55 OR7A17 APC2 SETDB2 RAP1A DDX56 CDK11B FFAR2 ZNF471 ZIK1 ZNF217 OR2V2 OR10X1 CREBRF GPR37L1 RPS6KA3 MYO3A OR1N1 CIT DHX34 ZNF714 MYLIP TSG101 FARP2 OR10Z1 ZSCAN2 USP40 JAK3 ZFP3 SRPK1 LRP1 ZNF45 HNRNPH2 MUSK UBE2H RPS6KB1 ZNF334 FGFR4 PTPRT BAP1 RANBP2 OR13A1 DCAF8L2 OR2S2 ZNF772 CAMKK2 GALR2 EPB41L5 ZNF529 ZNF226 ZSCAN31 OR2T11 RAF1 ZIM3 OR52I2 ZNF486 EPM2A OR4K15 ZNF626 ZSCAN32 DUSP7 OR2G6 OR52A1 ULK4 CSNK2A2 MTMR7 HNF1A CDKL5 ZNF350 USP25 PI4K2A GSK3A ZNF764 ZNF740 GHSR JUN EEF1A2 ZNF100 CREB3L3 PTPN11 OR51E1 ZNF586 NPFFR2 SRPK2 ZNF780B MATK PLK4 LPAR3 PTPRK ZNF98 CHD2 ZNF268 PRKCE OR2T2
Column: pcbi.1012113.s012.xls-Sheet1-Unnamed_2

Genes (1260): CSF1R NR2F1 DDX47 ZNF768 CASP1 OXSR1 RXRG WNK4 ZNF107 ZNF787 NR2C2 ZSCAN21 CDK19 FAT2 PBK SETDB1 CCR2 CSK BTAF1 PTGDR FLT3 ROS1 MAP2K7 BRD9 ZNF57 DDX51 ZNF334 ZNF471 ZNF141 CREM LDLR KLHL2 ZBTB40 LCK LRP5 RANBP2 KLHL36 ZNF559 PAK2 DLG5 KLHL25 GPR83 CTNNB1 PTEN DRD4 LRP1 NR1I2 USP4 EIF2AK1 ZNF266 EPHA4 MAP3K9 ZNF417 CCND1 ZNF354A FARP1 GPR34 ZNF625 PTGER2 ZNF546 ZNF468 HELLS H1-4 STYXL1 LPAR6 HNRNPM ZNF215 ZNF436 ACVR1 KLHL15 PTP4A3 ZNF235 MRGPRF ZNF778 NR3C1 XPO5 ZNF766 ZNF282 ALB ZRANB3 LDLRAD1 ZNF764 GPR162 ZNF836 PTPN9 ZNF440 MC1R EIF4A2 PRLR EPB41L1 ATF6B PTPRK CDH3 PRKCH RAF1 ZNF776 TBXA2R ZNF268 PRDM2 ZNF367 MASTL IL2RB EPB41L3 PTPN5 IRAK3 BACH1 MET AXIN2 MEN1 CACNA1C MAP2K4 CBFA2T3 ZNF443 KLHL8 MAST1 TNIK GPR55 PTP4A1 CREB1 ZNF540 SMARCAL1 ZNF354C SMYD4 ZNF662 PTPRC PTPN4 EGFR RPS6KL1 EZR WEE2 ANKK1 STK3 AXL ZNF519 NR5A2 ZNF688 LRP12 TXK PTPN18 NBEAL2 ZNF557 RANBP17 TEK ZNF197 GNAZ DDX56 STK39 NCOR1 STK16 DHX40 MAST4 GPR20 CCNG1 PTPRM DUSP18 ZNF74 KBTBD7 ZNF630 ZNF655 ZNF669 MAP3K15 CCNH ZSCAN2 DYRK4 ZNF808 ZNF600 CNR2 MAST2 PIK3CA ZFP64 RIPK4 PTPRZ1 F2R BUB1 ESRRB EIF4A1 UBE2Q1 KRAS DHX29 TNK1 ZSCAN30 PAK3 RPS6KA4 ZNF671 ZNF629 DHX37 FAT3 DDX49 DMPK SETDB2 PTPRS ZNF175 RUNX1T1 ZNF124 HBS1L DYRK1B CDK12 ZNF772 USP22 ZNF10 PGR DUSP6 PYCARD PTPN3 LIMK1 PTK7 ZNF225 ZNF222 USP44 ARID1B HIC1 ACVR2A ZNF552 TSC1 ZNF521 NTRK3 CACNA1F CCR6 DNMT3A KDM5B KLHL13 CAMTA1 ZFP28 ZNF773 ZNF33B LRP1B DDX6 MTMR9 HNRNPA2B1 SMARCA2 SMARCA1 USP39 DHX32 PRKG1 EEF1A1 DHX57 ZNF260 CXCR4 DUSP7 KMT2A ZNF296 NLK MAP4K2 GRPR F2RL1 RXFP1 DHX33 P2RY6 RYK TACR2 RB1 ZFP2 GNAL ZNF331 PLK1 ZNF431 NBEA NR4A3 ZNF135 DHX35 GPR18 FOS PTPN14 SYNGAP1 GPR82 DHX16 IVNS1ABP PTPN21 PPARG ZNF85 ZNF285 FES FLT4 MYO3B BRD7 ZNF37A DYRK1A RASA1 ADRA1D ZFP90 CX3CR1 ZNF439 HIC2 ZNF83 ZNF441 GSK3A ZNF574 GPR176 CCNT1 USP24 P2RY1 TESK2 STK4 ZNF398 P2RY14 CDH13 PTPN2 GAN CHRM3 CXCR1 ZKSCAN5 MTM1 NSMCE2 CREBBP BACH2 GPR63 PIK3R4 HCAR2 ZNF430 NPY1R PTPN7 GALR3 KLHL3 DDX3X SGK3 ZNF138 MAP2K6 ZNF319 CXCR2 GPR174 CDK16 CLTC HNRNPA3 ZNF585A PRDM10 CDK3 GPR84 CDK8 CCNF ZNF791 HNF4G RDX CYSLTR1 ZNF136 CDKN3 ZNF219 ZNF484 TLK2 HNRNPR DNMT3B GSPT2 CCR10 ADRA1B ZNF500 ZNF582 SMARCAD1 ZNF302 CDKL1 ZNF607 FAT4 ZNF606 ZNF813 BTK ZNF707 PRKCZ USP48 FRMD3 KMT2B GNAI1 HNF1A ZNF501 USP10 NR1H2 MAPK1 PTPRU ZNF20 CACNA1H ZFHX4 ZNF845 EPB41L5 ZNF770 ZNF681 ARID3A PTPN13 IL6ST USP19 PTPRO ZNF23 ZNF569 MAST3 GPR85 SUCNR1 USP36 STK35 CDK14 DUSP4 NF2 CCR5 CSNK2A2 ZNF92 DDX17 PTPN6 EEF1A2 ZNF596 ZBTB49 LRP2 AR JAK1 RORC ZSCAN22 NR6A1 CDH19 ULK1 APLNR CASP4 PRKCQ ZNF391 CSNK2A1 PKN1 SETD7 GPR132 SMARCA4 TEC ZNF90 PTPN1 APOB DDX39A ZNF43 CCNL2 SSH2 ZNF267 DDX27 AKT3 ZNF510 CAD USP8 TAOK1 TET1 SLK ZNF460 TFG ZNF221 EPB41 ZFP30 NKIRAS2 PTPRF STRADA ZNF226 POT1 HIPK2 KMT2D ZBTB24 RANBP3L ZNF566 CDH24 ZBTB48 SBF2 BMX CDH1 ZNF548 ZNF565 DUSP22 EPHB3 USP47 EDNRB ZNF618 DCAF6 ZNF677 PTK2 PTPDC1 CPS1 FPR1 CDH2 DUSP15 ZNF568 GALR2 AXIN1 ZNF438 ZNF626 EHMT2 USP38 NR4A1 MAPK7 OXTR AKT2 PKN2 TTK MAPK10 CDH26 RBAK AMHR2 SMYD2 PRKCB PIK3C2A IRAK4 PIK3CB EPHA3 RASAL2 DHX8 UBE2T MAP4K3 RPL22 PIK3CG MAK DDX46 ZBTB43 SUV39H2 AFP ZFX ZNF223 ZNF14 KLHL18 BMPR2 ZNF250 ZNF473 TBL1XR1 ZNF134 S1PR5 CLK2 FOSB CCNJL ZFP1 CACNA1D CHD1 MATK ZNF317 ZFP92 SMYD5 ZNF341 IKBKB ZNF680 ZNF799 GPR173 ZNF573 ZNF543 GPR35 HNRNPU PTPN22 SMARCA5 DDX23 CDK11B ZNF805 ZNF687 ASH1L ZNF257 ZNF490 ZNF558 THRB CLTCL1 KLF5 SRPK1 RARG ZFP3 MAP2K5 ROCK2 RIPK2 TNS1 EPB41L2 KBTBD6 SRC PIK3C2G RARA ERBB3 USP9X KLHL21 CHD8 SRPK3 ZNF254 ZNF248 CARD11 MAP4K5 MAP3K7 S1PR3 CDKN2A PTK6 P2RY13 ZNF117 SGK1 GPBAR1 ZNF567 TGFBR2 DDX18 DUSP2 PRKCA PLK4 EPHA10 STRADB UCHL1 KLHL24 ZNF480 ZNF584 DDX55 CDKL5 FAT1 CDH6 PTPRR ZNF35 ZNF264 KLHL27 CXCR6 GLI4 STYK1 CCNYL1 ZNF674 NRBP2 NR0B2 CCNE1 DUSP5 ROR2 DDX21 ZNF93 STK32B SETD2 TSHR ZNF879 IL2RG HNF4A IRAK1 DDX54 USPL1 ZNF736 WEE1 NUP133 CDKN1B EWSR1 HTR7 CCR3 ZNF433 CARD14 HIPK1 NR1H3 GPR37 TP53 MAPK6 KLHL20 ZNF17 PTPRE CCNA2 CHD4 MAP3K10 C3AR1 EIF4A3 CDC42BPG PEG3 CLK1 CDHR2 ZNF528 OXER1 ESRRA ZNF486 CXCR5 ZNF77 RPL22L1 ZNF239 SSH3 CCNO GPR160 DUSP3 GRK4 LATS1 PRKACB DDX41 KSR1 ZNF81 NR1H4 DRD1 LRP11 CHUK ZNF169 ZKSCAN2 USP9Y MAP2K1 GPR68 CDKN1A NTRK1 CHD5 ZNF792 ZNF878 DHX38 CHD6 SSTR1 PLK3 XPO7 CDK9 ZNF561 ZNF616 NR2F2 KLHL10 ZNF570 EDNRA PTPRG CACNA1I GPR39 UBE2J1 PTPN12 ZNF660 DDX3Y KLHL7 ZNF324 EP300 DUSP11 HNRNPF ADRA1A MAP3K12 CDK13 CAMTA2 RIPK3 EPHB6 FGR RASA2 GPR161 NF1 ACVRL1 DBP GRK6 ZNF347 PIK3C2B DDX31 ZNF445 ZNF667 USP53 ZIM2 FGFR3 NR1I3 ATF4 CDC42BPB KEAP1 ZNF114 NFE2L2 TNNI3K YTHDC2 FANCM ZNF793 CCNB1 ZNF182 ABL2 EPHB4 BMPR1A ZBTB22 LRRK1 PTPRA ZNF451 RASAL1 TPCN1 DDX19B ZNF696 DHX34 PRKDC FFAR2 ZNF544 FPR2 ZNF71 ZNF721 ZNF485 PKP3 RALA ACVR1B ZBTB16 ZNF708 HIPK3 AAK1 ZNF549 ZNF529 DYRK3 PI4K2B ZNF615 ABL1 ZNF648 ZFP82 RPS6KA5 PRP4K ZNF425 YES1 TGFBR1 MAP3K4 DUSP19 ZNF610 MAPK14 ATR IDH1 DDX43 ZNF184 HRH2 ZNF283 DHX9 P2RY2 TP73 ITK ZNF273 ZNF613 MAPK15 RPS6KA3 EHMT1 USP37 ZKSCAN3 USP13 CHD2 ZNF850 USP45 DDX42 ZBTB45 XPO6 CDC14A MINK1 RAD54B CDC42BPA MAP3K13 ZNF454 JUN ZNF790 DAB2IP TIE1 USP5 ZNF710 PAK4 TLK1 EIF2AK2 MTMR11 CCND2 HRH4 CDKN2C ZNF512 PAK6 DHX36 USP15 ZFP62 ULK2 HRH1 DDIT3 STK10 KLHL30 PTGER3 USP1 HLTF CABLES2 CARD16 USP51 USP7 MTMR10 STK38L RPS6KA2 BUB1B GAK ZNF177 BLK ULK4 ZSCAN29 ZNF583 AVPR1A GPR65 ZNF236 LGR4 ARAF SRCAP ZNF304 ZNF208 DUSP23 ARID1A CREB3L1 KLHL9 FPR3 HNRNPH1 MAPK8 PTP4A2 CHD9 ACVR2B PTPRN2 USP49 ZNF75D NPY5R USP54 XPO1 ZNF18 DNMT1 BIRC2 NR1D2 XPC MAP3K3 CLK4 ZNF653 ZSCAN16 KLHL32 ZNF726 CCR4 ZNF100 SUV39H1 NRAS ZNF532 ZNF300 CDK1 ZNF841 NBEAL1 ZNF713 ZNF665 TNS3 CNR1 CREB3L3 ZNF700 TRRAP DHX15 TERT PDIK1L LMTK3 CHD1L KLHL17 BATF GPR141 PTPRB ZNF132 ATRX ZNF24 ZNF442 NMUR1 ZNF19 ZFP14 CACNA1A ALK NTSR1 CRLF1 ERBB2 MAP2K2 ZNF835 GNAS STK25 FGFR2 USP50 EPHA1 ZNF572 ZNF350 PKMYT1 CASP5 LRP4 HNRNPH2 ZNF232 UFC1 ZNF12 NRK UBE2Q2 GMPS ZNF737 USP34 ESR2 ZNF470 ZNF174 ZNF383 MERTK AGTR1 WNK1 ZNF32 LPAR1 PRDM5 USP31 NLRP1 ZNF563 HTR2B RET USP43 RPS6KB1 GPR4 USP25 GSK3B EPB41L4A KLHL35 ZNF419 KLHL22 LRP10 USP16 ENC1 AVPR2 CTNND1 STK38 HLF EPHA2 PTK2B USP32 TDRD9 GRK5 CYSLTR2 CCR7 BMPR1B PPARA CDH5 ZNF676 ZNF780A LGR5 MTMR1 RIPK1 ZNF697 EPOR CAMKK2 DDX39B ZNF605 ZNF586 ZNF682 ZNF775 ZNF195 LGR6 RPS6KA6 ZNF394 USP20 ROR1 ZNF354B ZAP70 RBL2 CCNE2 CDK18 NCOR2 ZNF140 FGFR1 ZNF160 NTRK2 ZNF571 BDKRB2 PDGFRB LTK ZNF3 ZNF213 ZNF311 ADORA2B NR3C2 PKN3 ZNF181 LRRK2 ZNF717 PAK1 HNRNPUL2 ZNF506 ZNF711 LZTR1 ESRRG HCK ZNF284 KDR KLHL26 PRKCI USP2 NFE2L1 RPS6KA1 LIFR MAP4K4 BRIP1 CDH15 ZNF41 APAF1 PRDM1 OPRL1 ADRB2 ZNF382 PDGFRA ZNF614 ZNF624 ZNF432 USP6 USP42 KLF6 USP30 HNRNPH3 TYK2 ZNF782 ZNF91 ADRA2A DDR1 ZNF418 PTPN11 ZNF227 ZNF101 EZH2 TBL1X ROCK1 RPS6KB2 PRKX ZNF384 RXRA DDX1 CLK3 ZNF320 NSD2 PTGFR USP28 F2RL2 ZNF526 ZNF253 PTPRH INO80 ZNF594 SGK2 STK24 ZNF678 USP33 PRKACA SHPRH RXRB CREB3L4 ZNF780B MAPK4 LDLRAD3 INSR ZNF551 LIMK2 NRBP1 MAP3K11 ADRB1 MSN ZNF154 IL7R ZNF714 MTOR TNK2 MAP3K2 WNK2 EPB41L4B ZNF483 ZNF324B JAK3 CDK7 MAP2K3 ARID2 ZNF611 CCNB3 CCR1 ZNF530 ZBTB17 PTPRD CDK11A ZNF397 P2RY12 CCNY GHR CDKL3 ACVR1C SETMAR KLHL23 TAOK2 CAMKK1 PTPN23 FYN ZBTB35 ZNF256 ZNF30 APC KBTBD3 EIF2AK4 ACKR5 ZNF461 DYRK2 CARD10 ZNF786 AURKA DDX59 ZNF148 LRP8 BRAF SMG1 MAP4K1 DDX5 KBTBD8 GNA14 EIF2AK3 GPR153 EP400 NSD1 HNRNPUL1 DHX30 CDH17 ESR1 FLT1 CCNC DSTYK ZNF16 CTNND2 USP35 CDC7 ZNF33A CDKN2B ERCC6 LMTK1 PLAG1 ZNF619 SYK SMYD3 LYN CDH11 CNTFR GPR37L1 GNA12 DDX50 LTB4R ZNF329 PI4KA LATS2 STK32C IL12RB2 UBE2M HIPK4 DCHS1 EPHB2 ZNF180 ZNF416 ZNF251 ZKSCAN1 ZNF774 LRP6 ZNF345 CSF2RB SETD6 ZNF155 MAPK9 DDX28 PTGIR ZNF577 ZNF578 USP40 ZNF69 CHD7 WDTC1 ZNF28 UBE2C UBE2A P2RY10 S1PR2 MCHR1 KBTBD2 ZNF287 TYRO3 AFM RORA CDH4 BAP1 SSH1 ZNF585B IL27RA GPR75 G6PC3 ZNF214 CDC14B ZNF816 ATM EFTUD2 ZNF527 ZNF684 PTPRJ KMT2C EPHB1 CARD8 CCNL1 DDX24 CXCR3 KLHL12 FARP2 JAK2 PIK3CD TSC2 ZNF281 KIT GPR3 FGFR4 RPS6KC1 MAP3K1 HNRNPA1 ZFP37 ZNF7 ZNF627 PTPRT PPARD IGF1R ZNF829 NR2C1 SETD3 CIT BIRC6
Column: pcbi.1012113.s014.xls-Supplemental_Table_S3-S3_Table_List_of_stratification_genes

Paper: PMC11230636
